Gene lists read by software from the paper's tables and supplementary files (Rummagene). Names were converted to human gene symbols, whatever the organism studied; row order is not kept.

Genes (13): APC, ERCC1, GRM8, MTHFR, NFE2L2, NQO1, PIK3CA, PKHD1, PRF1, SBDS, TP53, TSC1, TYMS
Column: medi-102-e33162.nxml--Unnamed_0
Caption: fever for 3 days. Five years back she was diagnosed with lung adenocarcinoma (Fig. **1**)  Variants identified in the post-ALK TKI biopsy samplePIK3CANFE2L2APCGRBB4GRM8KNX2-1PKHD1TSC1TP53PRF1SBDSERCC1SGTT1MTHFRNQO1TYMS

Paper: PMC10019204
